Source: Rummagene, which extracts columns of genes from supplementary tables. Genes are given as human symbols even where the study used another organism, and not in the table's order.

Genes (337): ABCC1, ABCC5, ABHD12, ACADSB, ACO1, ACSF2, ACSL1, ACSL3, ACSL4, ACVR1B, ADAM23, AEBP2, AGPAT3, AGPS, AHCY, AIFM2, AKR1C1, AKR1C2, AKR1C3, AKT1S1, ALOX12, ALOX12B, ALOX15, ALOX15B, ALOX5, ALOXE3, AMN, ANO6, AR, ARF6, ATF2, ATF3, ATF4, ATG5, ATG7, ATM, ATP5MC3, BAP1, BCAT2, BECN1, BEX1, BMAL1, BRD2, BRD3, BRD4, BRD7, BRDT, BRPF1, CA9, CAMKK2, CARS1, CAV1, CBS, CCDC6, CD44, CD82, CDC25A, CDCA3, CDH1, CDKN1A, CDKN2A, CDO1, CGAS, CHAC1, CHMP5, CHMP6, CHP1, CIRBP, CISD1, CISD2, CISD3, CLTRN, COPZ1, CP, CPEB1, CREB1, CREB3, CREB5, CS, CTSB, CYB5R1, CYBB, CYGB, CYP4F8, DCAF7, DDR2, DECR1, DHODH, DLD, DNAJB6, DPP4, DUOX1, DUOX2, ECH1, EGFR, EGLN2, ELAVL1, ELOVL5, EMC2, ETV4, EZH2, FABP4, FADS1, FADS2, FAR1, FBXW7, FH, FNDC5, FTH1, FTL, FTMT, FURIN, FXN, FZD7, G6PD, GALNT14, GCH1, GCLC, GDF15, GJA1, GLRX5, GOT1, GPAT4, GPX4, GRIA3, GSK3B, GSTM1, GSTZ1, HCAR1, HDDC3, HELLS, HIF1A, HMGB1, HMOX1, HRAS, HSF1, HSPA5, HSPB1, IDH1, IDH2, IFNA1, IFNA10, IFNA13, IFNA14, IFNA16, IFNA17, IFNA2, IFNA21, IFNA4, IFNA5, IFNA6, IFNA7, IFNA8, IFNG, IL1B, IL6, INTS2, IREB2, ISCU, JUN, KDM3B, KDM4A, KDM5A, KDM5C, KDM6B, KEAP1, KIF20A, KLF2, KLHDC3, KRAS, LAMP2, LCE2C, LCN2, LIFR, LIG3, LONP1, LPCAT3, LYRM1, MAPK1, MAPK3, MAPK8, MDM2, MDM4, MEF2C, METTL14, MGST1, MIB1, MICU1, MIOX, MLLT1, MLST8, MMD, MPC1, MT1G, MTCH1, MTDH, MTF1, MTOR, MUC1, MYB, MYCN, NCOA3, NCOA4, NDRG1, NEDD4, NEDD4L, NF2, NFE2L2, NFS1, NOX1, NOX3, NOX4, NOX5, NQO1, NR4A1, NR5A2, NRAS, NUPR1, OSBPL9, OTUB1, P4HB, PANX1, PANX2, PAQR3, PARK7, PARP1, PARP10, PARP11, PARP12, PARP14, PARP15, PARP16, PARP2, PARP3, PARP4, PARP6, PARP8, PARP9, PDK4, PDSS2, PEBP1, PEDS1, PEX10, PEX12, PEX2, PEX3, PEX6, PGD, PHF21A, PHKG2, PIEZO1, PIK3CA, PIR, PLA2G6, PLIN2, PML, POM121L12, POR, PPARA, PRDX1, PRDX6, PRKAA1, PRKAA2, PRKCA, PROM2, PTEN, PTPN18, PTPN6, QSOX1, RARRES2, RB1, RBMS1, RPL8, RPTOR, RRM2, SAT1, SCD, SELENOI, SESN2, SIAH2, SIRT1, SIRT3, SIRT6, SLC11A2, SLC16A1, SLC1A5, SLC25A28, SLC38A1, SLC39A7, SLC40A1, SLC7A11, SMAD7, SMG9, SMPD1, SNCA, SOCS1, SOX2, SQSTM1, SRC, SREBF1, SREBF2, SRSF9, STAT3, STING1, STK11, SUV39H1, TAFAZZIN, TF, TFAM, TFAP2A, TFRC, TGFB1, TGFBR1, TIMM9, TLR4, TMBIM4, TMSB4X, TMSB4Y, TNFAIP3, TOR2A, TP53, TP63, TRIB2, TRIM26, TSC1, TTPA, TYRO3, USP11, USP35, VCP, VDAC2, WWTR1, YAP1, YTHDC2, YY1AP1, ZEB1, ZFP36
Column: HUMU-2026-6316527-s002.xlsx-Sheet1-Supplementary_Table_S1_Ferroptosis_related_genes_retrieved_from_FerrDB

Genes (337): ABCC1, ABCC5, ABHD12, ACADSB, ACO1, ACSF2, ACSL1, ACSL3, ACSL4, ACVR1B, ADAM23, AEBP2, AGPAT3, AGPS, AHCY, AIFM2, AKR1C1, AKR1C2, AKR1C3, AKT1S1, ALOX12, ALOX12B, ALOX15, ALOX15B, ALOX5, ALOXE3, AMN, ANO6, AR, ARF6, ATF2, ATF3, ATF4, ATG5, ATG7, ATM, ATP5MC3, BAP1, BCAT2, BECN1, BEX1, BMAL1, BRD2, BRD3, BRD4, BRD7, BRDT, BRPF1, CA9, CAMKK2, CARS1, CAV1, CBS, CCDC6, CD44, CD82, CDC25A, CDCA3, CDH1, CDKN1A, CDKN2A, CDO1, CGAS, CHAC1, CHMP5, CHMP6, CHP1, CIRBP, CISD1, CISD2, CISD3, CLTRN, COPZ1, CP, CPEB1, CREB1, CREB3, CREB5, CS, CTSB, CYB5R1, CYBB, CYGB, CYP4F8, DCAF7, DDR2, DECR1, DHODH, DLD, DNAJB6, DPP4, DUOX1, DUOX2, ECH1, EGFR, EGLN2, ELAVL1, ELOVL5, EMC2, ETV4, EZH2, FABP4, FADS1, FADS2, FAR1, FBXW7, FH, FNDC5, FTH1, FTL, FTMT, FURIN, FXN, FZD7, G6PD, GALNT14, GCH1, GCLC, GDF15, GJA1, GLRX5, GOT1, GPAT4, GPX4, GRIA3, GSK3B, GSTM1, GSTZ1, HCAR1, HDDC3, HELLS, HIF1A, HMGB1, HMOX1, HRAS, HSF1, HSPA5, HSPB1, IDH1, IDH2, IFNA1, IFNA10, IFNA13, IFNA14, IFNA16, IFNA17, IFNA2, IFNA21, IFNA4, IFNA5, IFNA6, IFNA7, IFNA8, IFNG, IL1B, IL6, INTS2, IREB2, ISCU, JUN, KDM3B, KDM4A, KDM5A, KDM5C, KDM6B, KEAP1, KIF20A, KLF2, KLHDC3, KRAS, LAMP2, LCE2C, LCN2, LIFR, LIG3, LONP1, LPCAT3, LYRM1, MAPK1, MAPK3, MAPK8, MDM2, MDM4, MEF2C, METTL14, MGST1, MIB1, MICU1, MIOX, MLLT1, MLST8, MMD, MPC1, MT1G, MTCH1, MTDH, MTF1, MTOR, MUC1, MYB, MYCN, NCOA3, NCOA4, NDRG1, NEDD4, NEDD4L, NF2, NFE2L2, NFS1, NOX1, NOX3, NOX4, NQO1, NR4A1, NR5A2, NRAS, NUPR1, OSBPL9, OTUB1, P4HB, PANX1, PANX2, PAQR3, PARK7, PARP1, PARP10, PARP11, PARP12, PARP14, PARP15, PARP16, PARP2, PARP3, PARP4, PARP6, PARP8, PARP9, PDK4, PDSS2, PEBP1, PEDS1, PEX10, PEX12, PEX2, PEX3, PEX6, PGD, PHF21A, PHKG2, PIEZO1, PIK3CA, PIR, PLA2G6, PLIN2, PML, POM121L12, POR, PPARA, PRDX1, PRDX6, PRKAA1, PRKAA2, PRKCA, PROM2, PTEN, PTPN18, PTPN6, QSOX1, RARRES2, RB1, RBMS1, RNF113A, RPL8, RPTOR, RRM2, SAT1, SCD, SESN2, SIAH2, SIRT1, SIRT3, SIRT6, SLC11A2, SLC16A1, SLC1A5, SLC25A28, SLC38A1, SLC39A7, SLC40A1, SLC7A11, SMAD7, SMG9, SMPD1, SNCA, SOCS1, SOX2, SQSTM1, SRC, SREBF1, SREBF2, SRSF9, STAT3, STING1, STK11, SUV39H1, TAFAZZIN, TF, TFAM, TFAP2A, TFRC, TGFB1, TGFBR1, TIMM9, TLR4, TMBIM4, TMSB4X, TMSB4Y, TNFAIP3, TOR2A, TP53, TP63, TRIB2, TRIM26, TSC1, TTBK2, TTPA, TYRO3, USP11, USP35, VCP, VDAC2, WWTR1, YAP1, YTHDC2, YY1AP1, ZEB1, ZFP36
Column: HUMU-2026-6316527-s002.xlsx-Sheet1-Unnamed_1

Paper: PMC13570568
